Paper: PMC5504028
Source: Rummagene, which extracts columns of genes from supplementary tables. Genes are given as human symbols even where the study used another organism, and not in the table's order.

Column: 41598_2017_Article_5397.nxml--Gene
Caption: based on their functions. The primers were designed according to the contig sequences (Table **5**)  Combination of primers used in RT-qPCR assaysBIRC7Reverse primerGPT2ATPGD1Cathepsin LRhoJIAPVWDESLC12A9GLUSGLUD1UbiquitinARHGEF12
Genes (7): SLC12A9 GLUD1 GPT2 ARHGEF12 CARNS1 BIRC7 VWDE
